Gene lists read by software from the paper's tables and supplementary files (Rummagene). Names were converted to human gene symbols, whatever the organism studied; row order is not kept.

Genes (50): ANGPT1, ANGPTL4, ATP5IF1, B4GALT1, CCL23, CCL25, CCL4, CCL7, CCN2, CD160, CDON, CRKL, CXCL1, CXCL9, DAG1, DBNL, EPCAM, EPHA1, ERBB3, FGF19, FST, FSTL3, GAL, HCLS1, HSPA1A, IL17D, IL17RB, IL18, IL1B, IL1R2, IL7, ISM1, LHPP, LIFR, MEPE, MMP10, MZB1, OMD, PDLIM7, PGF, PRELP, SCGB1A1, SCGB3A2, SCRN1, SIGLEC1, TIMP3, TLR3, TNFRSF11B, TREM2, VEGFD
Column: ALZ-21-e70171-s003.docx-2-Protein

Genes (10): ANGPT1, CCL25, CD160, CXCL1, EPCAM, GAL, HSPA1A, IL17RB, TNFRSF11B, TREM2
Column: ALZ-21-e70171-s003.docx-3-Protein; ALZ-21-e70171-s003.docx-4-Protein; ALZ-21-e70171-s003.docx-5-Protein; ALZ-21-e70171-s003.docx-6-Protein; ALZ-21-e70171-s003.docx-7-Protein; and 1 more

Genes (48): AOC1, C1QA, CCL13, CCL21, CHRDL1, CLEC7A, CNTNAP2, CRHBP, CXCL1, CXCL12, DAPP1, DFFA, DGKZ, DPP10, ESM1, FABP9, FCRL3, FGF19, FIS1, FOXO1, GZMA, ICA1, IFNG, IL13, IL17A, IL17F, IL1A, IL20RA, IRAK4, ITGA6, KLRD1, LAP3, MGMT, MVK, NCLN, NELL2, NME3, NRTN, NT5C3A, PIK3AP1, RAB37, SELPLG, SIGLEC10, SIT1, SPINK4, TFF2, TNFAIP8, VEGFD
Column: ALZ-21-e70171-s003.docx-9-Protein

Paper: PMC12035552
